Source: Rummagene, which extracts columns of genes from supplementary tables. Genes are given as human symbols even where the study used another organism, and not in the table's order.

Genes (6): C2 C3 C4A C5 C6 C7
Column: 12864_2016_2740_MOESM1_ESM.docx-3-Cluster

Paper: PMC4906610
